Gene lists read by software from the paper's tables and supplementary files (Rummagene). Names were converted to human gene symbols, whatever the organism studied; row order is not kept.

Genes (2343): PRSS35, ADGRA3, GPR3, PDE1A, PRTFDC1, GALNT5, CDC42EP3, TMTC4, ISG20, LRRD1, PRKCSH, WASF3, HOXB2, PRPS1, OMA1, NTF3, MRC2, TDRD6, SGK1, RGS6, MROH2B, SH3RF1, LMBR1, KIAA0232, CCDC146, RNF182, LRP4, RPL27A, PPCDC, SCGB1D2, CCDC187, MVD, AGPAT5, GSTM1, CEBPG, SPACDR, PDLIM5, SCG2, OCA2, EID3, FAM13B, CCDC86, DDIT4L, PTBP3, ABCC4, IL36R, F2RL1, ACVR2A, LRCH2, SYNE1, NETO1, PTGER2, NCSTN, DNAAF11, DNALI1, EHBP1, MX2, MGST1, PEG10, CLUL1, ODAD1, GUCY2F, CREBRF, NCOA1, TSC22D2, C15orf61, PTGDR2, EPB41, ZNF521, DGKH, CXCL8, TCF21, CD6, ALG3, PALM, LAMA2, NRCAM, POC1B, PLOD1, EMX2, HYCC1, HTRA3, SLC48A1, TULP3, NINJ2, SHROOM1, ANGPT1, LAMA5, SLC2A1, PLAU, BEX1, MTSS1, ARHGDIB, PXDN, IL4R, PACC1, MCRS1, ETNK2, GABRA6, PCGF1, RGL1, LRRC43, TBX18, ZHX1, FAM180A, POSTN, NATD1, MCC, CREG1, RIN2, TCF4, RBPMS, LRIG3, NR6A1, MOCOS, NT5DC2, GDF6, CACNA1S, ATP6V1B2, SLC35D2, XRRA1, ITGB2, ACTA2, ARHGDIA, PFN1, NR4A2, HOXA5, MTUS2, C1QTNF5, HNF4G, TUBA3C, MCTP2, DORIP1, MTHFSD, CFAP263, APOA1, CXCL5, IFI44L, WBP11, XPOT, CST3, LIPG, PTGFRN, PLSCR4, TGFBR1, ULBP1, ALG12, ITM2C, ASCL2, MC4R, GPR160, CDC14B, KCNE4, TSC1, EBF1, IL20RB, CPED1, ENPP2, CYYR1, ITPRIPL1, TMPRSS11F, ANKRD7, TTC39C, SCIN, SYNPO, FMO4, BHMT2, SELENOP, DYRK3, ZNF329, LRRC23, EFEMP1, HCLS1, INKA1, FMO5, DHCR7, FSIP1, TEF, KXD1, ANKRD30B, ZNF594, STK31, GLRX, ARHGAP26, TNFAIP6, SIGMAR1, PLCL2, KIF20A, RCN2, AQP1, KCNQ5, ENPP4, H1-1, RHBDD2, MAN2A2, PTGDS, PSG8, INHBA, EMP3, NUDT18, PODXL, SPOCD1, SULF1, CHMP2B, PENK, DNAJC16, COPE, SCPEP1, TRIM59, DPP9, MXRA8, STX5, ZNF404, ITGA6, MBNL2, VPS13B, HOXD11, MKX, LRRC8B, GKAP1, ARNT2, STOM, MARCHF9, TBXAS1, PKDCC, PHLDA2, CDK6, NECTIN2, THEMIS2, ANXA3, CCDC181, TNNC1, SMIM3, C1QTNF3, DEFB110, SRGAP3, PCBP4, CLEC3B, IL15, HSD17B14, GDI1, BSDC1, NDUFV3, SPINK1, C19orf47, RIPOR3, VPS9D1, C5AR2, PRKG1, DNER, RNF123, DNM2, OXTR, MXRA7, DENND1B, APEX2, TDRP, SECTM1, MT1H, RAB38, HOXC9, PLPPR2, NMB, PABPC5, RHOBTB1, QSOX1, FNBP1, EXOC6B, MFSD12, LRRC66, GLB1L, PDZD2, SHC1, CCDC14, CYTL1, TAF6, MTHFD2L, FRK, MXRA5, GPAT3, TACC1, UCP2, TGFBI, GK, CEMIP, BICC1, CD1D, NFIL3, RDH16, ACOX2, PRF1, GMFG, SLC68A1, ANO9, ZNFX1, HTRA4, MVK, SPATA13, SUGCT, BFSP2, KCNK2, DNAI3, RPTN, TNFRSF10C, SH3GL3, C12orf56, NAIF1, ATP10A, ARMC5, MICALL1, MLLT3, PDE1C, DNAJC5, GRTP1, JAG1, ROBO4, LNX1, TMEM39A, ITGB3, NPFFR2, FBXW9, PLP2, PLAUR, TXK, NACAD, PDLIM7, MAP1B, PCDHAC2, UBFD1, RNPC3, OR7E24, ZIC3, ATG9A, ZDHHC5, PLCB1, ZNF441, RASGRP3, DCN, ASPN, TNFRSF19, STAT1, OSBPL8, LURAP1L, APRT, LOC124903372, DCTN1, PTGR3, MARS1, PHGDH, PPP6C, XYLT2, RNASET2, DAW1, NOL4, ISY1-RAB43, TOX, SLC35F2, EVA1A, KRT80, C6orf118, EGR1, NLRP1, POLD2, TAFA2, GTF2H5, JUP, MCCC2, GSAP, PSMD1, NIBAN1, KCTD4, SERPINB9, ASNS, RSPH6A, RGS2, ZBTB44, VAMP5, PIM1, TBX15, ZNF345, TGM2, MT1B, PRDM5, CHRDL1, ACER3, HYCC2, CD24, SFRP1, NAGS, TMEM106C, FDPS, SLC38A4, ACVRL1, VASN, ABCA6, TRABD2A, POU2AF1, ITGB8, NMUR2, NETO2, STEAP2, XKR4, COPS7B, NR1D2, FSD1, FSCN1, SLC7A7, LRP10, ZDHHC14, SLC35A4, SETD2, STK32B, CDH13, TLK1, NOX4, APPL2, MON1B, FOXF2, ABCC5, DOCK9, GCNT4, JDP2, FANK1, ZDHHC17, TRABD, CYP2C9, SP7, CDH6, SMIM29, DRAP1, EBLN1, MOCS1, CHCHD7, HIVEP1, ERCC6, NRSN2, MAN2B1, RECK, PRSS12, C3AR1, CSKMT, CBLN2, FLVCR1, KRT71, CEP68, CLTCL1, EEF1A2, RAB3IL1, SYT1, CHRNA5, ITIH3, IHO1, GRP, ARHGAP22, FAM13A, EPOR, CX3CR1, RHBDF1, SELP, STAMBPL1, CXXC5, THSD1, DENND3, HOXB4, SOST, SYCP1, SRPX2, ATF4, RUNX1T1, IFRD1, DYNC1H1, VCAN, AIM2, PDE7A, LETM2, GNAI1, ADCY1, C11orf87, RBP1, CDC42EP4, DLK1, EIF2B2, TNIP3, ID1, AHNAK, C2CD5, NREP, C11orf96, OMD, KMO, TSPAN9, YWHAE, SOAT1, SHC4, VXN, LIMCH1, PLAAT4, RSPH9, TRIOBP, GREM2, TECR, CACNB4, P4HTM, SYCP2, NDNF, PBXIP1, PAQR8, SELPLG, NTSR1, FSTL1, SH3RF3, PDK2, NPIPB5, RGS20, CFAP184, SRC, QRICH2, PTGS1, CCDC152, SLC4A10, TRIL, TAS2R5, FLVCR2, CA7, SKAP2, LIMS4, ZYX, KCTD15, IGFBP3, OR52E4, COL10A1, ZNF518A, CHAD, INPP4B, RGS17, PLD3, OAS3, DDIT3, ZNF782, GPRC5A, ADPRM, ADAM32, AFF3, CRCT1, SNX13, HOXB7, TSPAN12, INTS14, PIM2, PCYOX1L, TKTL1, AMIGO2, IL17RA, ZNF567, BRSK2, IRF1, NUCB1, FAM171B, RCAN2, RBBP4, LAMB4, GYPC, FCRLB, SQLE, BAMBI, C11orf68, PFKFB3, TMPRSS11D, GOLGA8A, TIMP4, TRAPPC2L, JMJD7, KCNK1, STAG1, CD244, SYT4, AAK1, SMOC1, GADD45B, ECM2, TLR3, CNST, ADGRL4, SEPTIN1, OR2AK2, NAGPA, GRPR, TOX2, OR1L8, RNF152, GALE, RNF167, NCOA6, MIMS2, SV2A, TMEM123, CCDC71, TMSB4X, CLCN5, MYH3, FTL, L1TD1, NF1, F3, ENOX1, LIN7A, IGFBP4, HVCN1, NRSN1, UBE2B, PRKG2, KCNS3, DHTKD1, TUBA1C, KCTD12, HES4, ARSK, IFNA4, CYRIA, TBX3, OR10K1, PLAT, ANKAR, RUNX3, NDRG4, EMILIN2, CHTF18, NR5A2, STBD1, LRATD1, SUPT3H, GSTM4, GPR37, DLC1, OR6X1, PCDHB7, PCDHB10, ULBP2, CSTA, MPHOSPH6, PPP1R3C, KRT13, CLSTN2, TRPA1, USP32, CASP2, MPG, BHLHA15, BOC, ARRDC4, CCDC59, CACNB3, SLC36A4, PLTP, GALNT12, HOXD10, UBAP2L, PHKA1, MMP13, BTN2A2, H1-2, ASPNAT, ACMSD, MTHFD2, ECSCR, AP1B1, SRPX, PRCC, AVIL, CCL20, GAS7, TBC1D15, NUAK1, PTGIS, SAV1, MKS1, IFIT1, ANO1, BLTP3A, MAGI2, CBX7, EPHA2, RDH5, FPR1, LRRC2, MMP7, GAS2L1, GLYR1, FHAD1, BOD1, PARP8, NOM1, MT1X, MYF5, ELK3, TM6SF1, ST6GAL1, OR13F1, GMPR, ADGRA1, XKR8, PGGHG, CEP152, ADAM12, LRRC32, ARAP1, NMNAT2, PRKD1, TAC3, UBQLNL, ITGA8, TUBB3, FCSK, STK26, GPR39, TPH2, ZNF792, GPX5, CPE, ODF2, FBXO21, FMN2, FLNB, PRELP, KCTD14, MEIS1, CCND3, PGS1, YPEL3, PTPRU, NAP1L3, SHKBP1, SRD5A2, CALR, RRAS2, PEX13, PLXNA3, SUCLG2, CHSY3, ACBD4, SLC25A4, KYNU, FAM167A, SLC25A27, CNN1, ZDHHC9, SLC7A6, HSPB2, GPC1, SH3BP5, LEAP2, HERC5, CPSF6, SRPRA, RAB27B, MOK, ANKRD35, HOXA9, SUOX, UQCR10, HOXA6, PMEPA1, BARHL1, P2RX7, CD276, TPGS2, ABCA5, GPSM1, PCSK5, GRM7, SQSTM1, UBE2Q1, MT1HL1, GPRASP3, ASCC3, CDCA7L, CYGB, GLS, H1-8, TMEM131L, KCNC4, LUC7L3, NDOR1, MMP17, SERPINF1, SLC17A3, NALF1, DOK1, ALKBH5, FRMD6, SPP1, CRABP2, KIAA1958, MEF2C, RPS6KA2, DISP3, KIZ, PTAFR, TOLLIP, CABLES1, CCPG1, CRACR2A, KCNJ6, SCUBE3, MYO1E, PAWR, CADPS, PTTG1IP, IMPA2, CDKN2C, STAT2, SREBF2, SPRY1, SLF2, CHRNE, TMEM154, PLA2G4A, UTP25, ABCA10, SERPINE2, ACTC1, EPHX4, ZBTB16, PLEKHH2, ZNF425, IFITM1, ZNF639, SALL2, LRRC45, GTF2A1L, HMGCLL1, ARSL, EDA, FBXL22, TIMM10B, RGCC, PDCD6IP, SLC7A14, HGF, PARVB, FZD1, RBM6, KARS1, CLDN16, PKP4, RBKS, TLN2, SERAC1, RRAGD, ANKRD1, FKBP8, KCND1, IFIT2, HOXC10, TBC1D21, CD300C, PHC2, ATP6V0E2, SESN3, PNP, BMAL2, BACE2, CRIPT, SCN9A, TLR2, AFAP1, HOXA1, ATP8B1, RBBP8, TAGLN3, THOC6, DIO3, CD14, PRICKLE1, ATF7IP2, FANCB, GCNT1, ATP6AP1, MFGE8, PDGFRL, CLDN23, CLEC11A, PER1, ITGA7, ZNF503, MOSPD3, MTCL1, LACC1, ABLIM1, FIGN, CD82, RTN2, SLC1A3, PLPP1, RPL13, G6PC3, HAS2, REC114, LARGE1, LIN28B, SH3GLB2, ERAP2, NMNAT3, UGCG, MAGEA9B, NCAM1, TBX2, ARPC4-TTLL3, NTM, ADAMTS5, SLC35D4, MAN2A1, PRLR, TRNP1, RELA, BMP3, FAS, SIAE, COL12A1, MCL1, CD40, TNFRSF10D, B4GALT4, DCP2, FAM110B, CHST1, GIMAP2, TGOLN2, RANBP2, RAB11FIP2, PPP2R1A, ACOT7, ZSCAN1, DBNDD1, ERP29, ITPR1, MACROH2A2, TGFBR3, CLMB, ENDOV, CCDC102B, NRG1, PXMP2, ANKH, PPARGC1A, SPOCK1, MRAS, B4GALT1, MOV10, KIT, OGFR, PLA2G4C, DACT1, ARMH4, MFAP5, CXCL12, EPAS1, CHST2, MTPAP, CNTNAP3B, ANKRD13A, IL1RAP, CORO1A, KLF9, GTPBP1, RASL12, KCNJ15, MAP2K6, PXYLP1, SVEP1, PCED1B, STARD10, PRKAG2, EVA1C, PIGA, ANKRD22, EDN1, MLEC, FABP5, UNC5B, PSMC3IP, SNRPD3, PTPN3, NDST2, ZNF91, C19orf73, TPD52L1, TRMO, PSEN2, TFF1, KPNA6, MMP14, PHLDA1, ZIK1, MDGA1, SMYD3, FAM20A, FABP3, GLDN, COL4A2, HSPG2, KLF2, SNAP25, PNKD, LTBP1, DEFB136, FKBP10, ZNF512, AK9, ATP2B4, HLA-DRB1, TM9SF4, DIRAS1, FGF2, DCBLD1, GALNT7, STN1, DLL4, EDC4, NES, PTN, ETV3, QSOX2, OPCML, ANOS1, SARS1, KIAA1755, CLCN2, HIPK2, WEE1, UBA7, CENPF, THUMPD3, PCOLCE2, KIF3A, MOXD1, ECE1, ID4, RCOR3, RARB, ABCC9, ZNF385D, TMTC1, TMEM158, MAPK3, KRT7, TMEM100, MGP, ARHGEF6, CREM, HSD17B2, UBA1, OR13C4, ABTB3, GIPC2, MARCHF4, PRR16, EXOC6, SERPINB7, MATN2, SEPTIN4, GAS1, LECT2, ABI3BP, TIAM1, TNFAIP3, ACKR2, SEPTIN11, C22orf15, BEX2, EFNB2, ITPKA, ZNRF2, HOXD8, SNAI2, PEAK1, UBL3, LRP8, WSB1, C3, TFAP2C, SH3BP1, RNF38, PDPN, GPR78, CNKSR3, SLC35D1, MTARC2, SNED1, PFKFB4, TNS3, MEGF6, KIAA0930, ZNF804A, SDC4, FAM107B, NEK11, TMEM201, ANO10, MC3R, ESM1, HHEX, OAF, RAD52, DVL2, NUPR1, LDLR, CYP27C1, ETV1, CD151, ZNRF1, HHIP, CHRNA9, EPGN, PJVK, CARD9, IL6, PSMD7, CSF2RB, H2BC26, AR, FASN, SETBP1, MAFK, SORBS2, MBOAT2, ZBTB37, SETMAR, STEAP3, TCIM, CES4A, TMEM39B, FARP2, APOD, RNF157, POLL, FBN2, DENND2D, FAM151B, BPIFC, BEND7, PGRMC2, UHRF2, MAGEB10, SH2B3, APOL1, KCNK15, MBOAT7, PLAAT3, ASPA, LCE6A, EDDM3B, ARHGAP31, PRRG4, CCDC80, KCNJ8, B3GALT2, PCDH9, L2HGDH, HRH3, CCDC198, SLC4A1, FYCO1, MSX1, CSRP2, LAYN, WWC3, MLPH, NRTN, SCML1, WLS, PER3, SLC4A2, MICAL3, FAP, MAPK10, UFSP2, PDZD8, WDR54, HDAC9, FOXQ1, DGCR8, ALX1, FETUB, KAZALD1, TBC1D1, TGFB3, ICAM1, C2CD3, PTGS2, ST6GALNAC5, SLC8A1, ADM, INSC, SEMA4A, IFNAR1, OR5A1, PRKAB2, UPP1, SLC16A4, C2orf68, AKR1C3, EIF2B3, MMP11, SLCO2A1, GPR65, CCND2, SEL1L3, SLITRK6, MMP27, ZSCAN16, ALDOC, SELENOO, ULK3, ALDH1A3, ITGBL1, NKX2-6, LY96, SLC7A11, BTBD3, CDO1, ADRA2A, GADD45G, CLPTM1, S100A4, MALL, MYO18A, QPCTL, ZFP36L1, ADGRG6, LDB2, GLI4, ADAM23, TSC22D1, HEPH, NRN1, CCDC148, NPC2, CLASRP, IGF2, SLITRK2, GFPT2, ZNF883, FIBIN, PID1, SBF2, WWOX, SMAD6, OAS2, TAFA5, SPARC, ERCC6L, FRY, DEMA1, ADA, NAPA, CLIC3, MPP4, C1QTNF9B, VAT1L, HK2, LGR4, TRIB3, HACD2, FKBP1B, PRXL2A, SNAPC3, EPS8, SERTAD2, LDHD, CHML, OR4A5, CTNNBIP1, STK32A, CDCP1, TPM1, AAAS, COTL1, PRKCA, WNK1, FBLN1, WDR55, SYT5, DHRS3, SYBU, HTR2A, TM4SF1, EREG, FBLN2, LRRC17, OLFML3, RPS6KA3, DYRK2, OR2T2, CHRNA10, CCN2, JHY, CITED2, SNTB1, SAMTOR, UTRN, MAB21L2, PITPNC1, SFRP2, C11orf71, CSGALNACT1, TENM3, HMGA2, TRIM41, PPFIA3, STK38, LRP1B, NEK10, CD9, RPL37, ZIC1, SH2D5, TWIST1, ZHX2, FOXC1, TM4SF18, DSC1, PXDC1, SLC20A1, SMAD9, ACD, ZNF543, SEMA6D, RC3H2, S100A10, AZIN2, TUFT1, LYPD6B, EPHA5, ACVR2B, GYPE, NTN4, TBCK, THUMPD2, EEA1, LHX9, MMD, HENMT1, THRB, NBEAL2, DIRAS3, KRTAP21-2, TCEAL7, ADARB1, ITGA10, RCBTB2, MAP3K5, PSAT1, CCN6, RBP7, ERICH6, ARHGAP12, DLX2, CHPF2, EIF3C, NIBAN2, ITGA3, OR2T6, KERA, FBP1, STAT4, TSHZ2, CPT1C, CARD19, COL8A1, TNIP1, PDE7B, RNF144B, EXT2, ELOVL2, GCSH, SHOX2, PTPRN, IRAG1, MAMLD1, BPHL, KHDRBS3, CMTM8, IFNAR2, FOLR3, MSN, PHTF1, ATP2A2, LGALS3BP, SLC31A1, SMIM43, ASPHD1, GUCY1B1, CIMAP3, SMAGP, THEM4, CCL26, PTPA, MMP8, GRAMD1C, MGA, NCAM2, WFDC1, CSNK1D, CFAP96, ZNF485, ISCU, NIBAN3, C1orf53, RGMA, HMGA1, BOP1, LRRC74B, CNTRL, CRLF1, FADS1, MB21D2, MLH3, IFI44, AKR1C2, FOXN3, ITPRID2, RSRC1, GAD1, TAB1, GPAT2, SNCAIP, GATA6, SH2D4A, SPATA2L, SMARCE1, NINJ1, OR51V1, RIIAD1, STX3, DMAC2L, C8orf34, ABHD12B, PSG7, CFAP251, TNFSF11, KCTD10, LRRC1, CAMKK1, AOX1, KLF6, TOR4A, PFKL, GCSAML, RAB12, USP49, ANO2, MAPK11, GPX4, NKIRAS2, GARNL3, NEK7, ZDHHC18, DAP, COL4A1, RPS27L, SH3PXD2B, SLC7A2, DUSP4, TLE1, MT1A, BLID, GINS2, KIF5A, DGKA, CHST11, ZNF326, DZIP3, PPP1R14A, REG3A, RNF34, MEIS2, EML3, FNDC10, CCL2, GCC2, FXR2, TDRD9, FBXO32, CCN5, CYTH3, HMCN1, TLCD2, EFNB1, CLCA2, CCNL2, SKIL, TRPV2, VPS72, DEGS2, RNF112, AFG2B, KREMEN1, SNCG, ATL1, ABCB1, PLEKHM3, TBC1D3D, JCHAIN, BCAS1, UCN2, NKX3-1, CDKL1, HOPX, ADD3, MMP19, HIF1A, BSN, IL19, FOXF1, SPRY2, SCAP, WHRN, ITGA11, DMP1, UBALD2, ANKRD34A, DOCK4, CAMK2N1, LYN, DUSP23, ZNF267, EPSTI1, ABCD1, MYBPC3, TMEM51, OR1S2, OR5D18, ELAPOR2, EBF3, CHST15, RASIP1, GULP1, COL18A1, CLSTN1, RHOB, NR5A1, BCR, SDC1, ABLIM3, ZDHHC2, OR4C11, TIPARP, LPIN1, TAFA1, SMCO4, ACKR4, RAMP1, FABP4, IGFBP5, CNKSR1, HDHD2, DMBT1, GABRB2, FKBP5, TBC1D2B, JAM2, SOX30, ICA1, CAMKMT, CRYAB, ARHGAP28, CNIH3, RNF166, SLC14A1, SERPINI1, SESN2, TARDBP, NPHS1, CHI3L1, ENAH, LRRTM2, THY1, ANKRD2, RASAL2, MYO10, OR6C74, ADGRL2, TEC, OSBPL10, ANTXR1, IRS1, NKTR, ATOH1, ZBED3, FRRS1, ZNF302, TYMP, VWA5A, COQ8B, KCNIP1, IL7, TRIM22, RIMKLB, MYH6, KIF6, CORIN, PRR5L, RPL34, SMS, SNAPC2, BLVRB, LYST, GDF5, MBTD1, NBEA, KCNMB4, SPTSSA, NR3C1, INO80E, CLU, PYGB, SAMD11, NUP98, XPC, EPHA4, SCAF11, FUCA1, TMEM200B, XCL1, AKT1, STMP1, SH3KBP1, STK17B, COL11A1, LIMA1, COMP, CACHD1, OGT, IZUMO1R, ACAT2, DAPK2, ELL2, TAS1R1, SCN5A, CSMD2, FBLN7, GRK2, CAPN3, DRAM1, RASGRF2, ZDHHC8, TM4SF20, TSLP, MMP3, XDH, BMP2, OGN, SLC16A7, MIER1, MEIOSIN, SIRT6, EDNRA, HMSD, TCP11L2, STMN2, CDCA4, AREG, WWTR1, GCLM, PDK4, SLC18B1, FBXL2, BEX4, PF4V1, IDH1, TRIM16, BRS3, SLC44A2, ANKUB1, PACSIN3, GASK1B, GNL3L, ADAM19, TBC1D19, SNCA, SYCE1L, FOXO1, SATB2, HAND2, KLHL11, MCU, ISLR, PSG3, GPR143, TNFRSF10A, PKM, SMAP2, IQGAP3, SPINDOC, RBMS3, ADAD1, UQCRC1, SEMA3A, SLC40A1, MACF1, CHMP1A, SPRY4, NFKBIZ, DSP, DEFB1, IRX2, CDA, FBLL1, VSTM4, BEST1, SEPTIN6, MKNK2, HAPLN1, MCUB, GBP2, CYS1, ZNF766, POFUT2, TTYH2, CFAP276, CD163L1, MT2A, APCDD1L, FNDC5, DNMT3A, RHOJ, ELK1, AP5B1, HNRNPC, ALCAM, CTU2, ARAP3, PIK3CD, RASSF5, CFAP144, KCNU1, GABPB2, LMCD1, CROT, TSPAN14, BPNT1, PRKCI, TRIB1, SH2B2, PHACTR2, FLT1, AXL, FADS2, CERS4, SETDB1, KLK7, DMD, NAF1, FKBP1A, NPR3, SRGAP1, RNF175, STS, APCDD1, MYBL2, ANLN, DEPTOR, ADORA2B, GCKR, PIWIL4, SMC4, AKAP6, EXTL1, SEMA3D, ALDH9A1, MXI1, NEDD4, TCF7L1, SCAMP5, DHCR24, VSIR, RFX2, SLC18A3, NSMF, CAMKV, CYP26A1, SLCO6A1, GPR174, LRRC31, TMEM268, HOXA10, MSLN, HYPK, LACTB, GSC, EBLN2, ACER1, PDE5A, ADAM33, PLPP3, TMEM132A, LRP5, EPHB2, AGFG2, MCAM, MYL9, DLG1, CPLX2, CH25H, DSE, SPAG9, FST, SLITRK1, MSMO1, ZNF689, ZBTB34, BFSP1, CNTN3, CD68, S100A16, EDEM1, NSDHL, KLF5, C1orf115, RNF217, PDPR, PI16, C6orf132, PBX1, GPN3, CENPT, ERO1A, CDK2AP2, TBC1D2, SPRED1, STAC, CCDC136, SDR42E1, ALPK2, PLXNA1, FRAS1, PDK3, HSF1, NDN, SLC6A9, MMP1, TMEM44, MYL5, IFI30, MN1, IRF2, GPAM, EDIL3, PSPH, NHS, LMO7, G0S2, MACIR, GANAB, TFEB, SLFN11, PSG5, COG4, PTPN1, DNAJC6, LOXL4, AGTR2, PMAIP1, LMBRD1, LMLN, ERBIN, F2RL2, LYPLA1, PCDHGA8, GLUL, BCL7C, KCNK6, ERVMER34-1, OR8G1, TRAM2, MLF2, HOXD9, TBC1D10B, CUX1, PLK2, FBN1, DNASE2, TMTC2, ZFHX4, CDH5, CASP1, STEAP1, GK3, RFLNB, PDE8A, IRF3, TNFRSF21, HOXA7, RAX2, ZNF121, CDKN2A, CHRNA3, LYPLA2, STC1, DDAH1, HOXC5, CYB561, EHD3, SERPINB2, BMP2K, HMGCS2, OR14A16, XG, LRMDA, ECHDC2, HS3ST1, TENT5A, PTGER4, TRHDE, ZFPM2, ARHGAP29, IL24, CPPED1, OR13C3, LEP, LYPD6, CCNA1, CDC42EP2, ATP13A3, SLC22A17, EPB41L3, ADISSP, OPN4, ZNF510, GNAI2, TRMT2B, CTH, ID2, SEMA6C, NAV2, TENM4, ZNF81, CYB5R3, SLC23A3, REV3L, UAP1, TNFRSF11B, PCBP3, PTCH1, CIMIP2B, ZNF300, CMPK2, DGCR2, QPCT, ANK2, ST3GAL4, ANGPTL4, CBX8, SPTBN1, SLC5A1, PNPLA2, TDRD1, RBM33, USP5, COL4A6, BSG, IKBKG, TFB1M, CDX2, CD177, CEACAM3, STAT5B, EMP1, THAP2, POU3F3, SLC25A37, ZNF106, RNF187, MYRIP, YIPF2, ZNF577, TOM1L2, CYP4F11, PPP1R9B, PIK3R3, HMOX1, NIPBL, TASL, ZBTB41, METRNL, DAB2, CPXM2, NT5E, KRR1, GYS1, ST3GAL2, ROR1, CLEC2B, ACKR3, PLGRKT, PHOSPHO2, GALNT6, PCDH19, FNDC3B, PF4, TMT1A, GYG2, CRYZ, PAK1, ADRA1D, OR2L2, GADD45A, ANAPC2, COL7A1, CASP4, SPINT2, NIM1K, U2AF2, USP18, TBC1D8, BMP8B, HLA-DPA1, GPD1L, PRR23B, LUM, EEIG1, HPCAL1, PAG1, LGMN, EPYC, PHLDB2, NHSL1, KRAS, NEDD9, OSR2, ANKRD18A, PATJ, RDH10, DOK5, COL6A1, LBH, SESN1, ZCCHC12, BIN1, TCAF2, GABRB3, GALNS, CLDN11, SAMHD1, GLIS1, ZSCAN18, MED30, TBC1D32, MAOA, RAB36, S100A8, PAX2, ASB9, SZT2, EDARADD, ADAMTSL1, TMEM214, S100A3, ZNF334, CACNA1E, TBC1D13, DPP4, MGME1, CLIC2, GLUD1, CCN1, NKD2, SLX9, KRCC1, ZNF233, SLC3A2, TMEM35A, CANT1, KAZN, GAS6, BDKRB1, PPARG, DKK1, OCIAD2, RTL8B, FUNDC2, ETS1, ZNF827, SEZ6L2, SYNGR3, DUSP6, ALDH1L2, FAM20C, ZNF736, STXBP6, ITGA1, NQO2, CEP89, GSTM3, BAIAP2L2, PDZK1, PNPLA6, COXFA4L3, OR1J1, DPF2, DIO2, LRRC15, DOP1A, RAP1GAP2, PDE4DIP, LOX, FNDC4, PILRA, GNL1, MEDAG, HDGFL3, CES3, PNPLA3, CAPZB, BMP4, RIPK3, GXYLT2, RAB27A, SLC39A12, MECOM, XAF1, BRWD1, ETS2, ARHGEF28, ADAMTS1, FGF7, SPON2, PLAC9, RABEP2, FGD6, SWAP70, UNC93B1, RAC2, GPM6B, ZNF880, OSBP2, ADAMTS4, ACP5, BST1, LOC102723996, TSPAN10, MFAP3L, CFH, KRT35, MLIP, ADTRP, MPV17, NFIX, TCF7L2, ANO3, CHD3, PIGK, GRM8, RGN, SNAPC1, EPHX2, PCNX1, AP2S1, RTN1, TICAM2, ZC3H12C, EFHB, TMEM47, WNT16, THBS1, GPRASP1, IL13RA2, KLF10, SHOC1, INMT, CHRNA1, CXCL6, ITIH5, PMP22, ZCCHC2, MET, FNIP2, DOCK11, DPYSL4, GPSM2, SDC2, NUDT13, ATP6V0E1, FAT1, AHNAK2, FAM89A, IRX5, VGLL3, DEFB128, SAMD12, CHL1, SERPINB8, MARCKSL1, ITGA2, KRT19, BGLAP, COL6A2, PCK2, EHD4, SHISA5, SLC16A3, NF2, SLC16A2, SHISA9, RAB11FIP1, GNG7, NLRP14, ACTG2, SGMS2, RAD23B, SMARCA2, PODN, ARVCF, TRAK1, CPEB3, RGS3, EXTL2, CORO6, FBXW7, MYEF2, PLEKHA5, MEST, HOXD13, CHCHD5, IRX3, PCDHB2, KLF7, TTC7A, VGF, IL7R, GABRE, KIRREL1, KNL1, GOLGA8B, BIRC3, AKR1B10, VAMP2, CMTM7, ABHD2, CFAP54, HTR1D, PRDM8, KLHDC3, VSNL1, SSTR1, NAPB, CITED4, GARIN5B, TMCC3, TNFSF4, KCNN4, TMEM131, PDE4D, TRERF1, OLFM1, TMEM171, TCF12, ZBTB7A, ISYNA1, DEK, UTP20, RSPO3, MAP7, SVIL, FLOT2, NIPAL2, LGALS3, HOXD4, PLXNC1, PPIC, ARR3, SLK, DPT, PRDM2, TMUB1, MTURN, WNT9A, DDA1, C1orf198, RND3, ZNF33A, APOL6, PRKAR2B, HTR7, MAN1A1, VEGFD, CIT, TNS1, LPAR6, ERAL1, NABP1, DPYD, CALD1, SLC24A3, DOLPP1, MS4A5, RNF180, RBPJ, SHROOM2, GNG2, ERRFI1, THAP9, DST, PTX3, ASPM, CDHR5, ZNF547, IL36RN, CDH2, BEST2, SGK3, TAPT1, TTLL9, PPP2R2B, INSL3, SSTR3, IL17B, HTR1F, SLIT2, SLC12A7, TSTD1, LRIG2, METTL9, STARD5, CRIM1, HDAC5, BMP6, TLCD4, PGLYRP1, CCN3, ZBTB7C, AKR1C8, EPG5, PREP, BCL2L1, CEP95, F10, ACSS1, VMP1, DKKL1, NUMB, ASS1
Column: 41598_2018_37291_MOESM2_ESM.xlsx-HDDPCs_vs_fibroblasts-Unnamed_5
Caption: Supplemental Dataset

Paper: PMC6365514 (part 3 of 5)
